Paper: PMC11172490
Gene lists read by software from the paper's tables and supplementary files (Rummagene). Names were converted to human gene symbols, whatever the organism studied; row order is not kept.

Column: ijms-25-05992.nxml-Table_1-Human
Genes (12): CTCF, EGFR, GABPA, GAPDH, HMGN1, MGMT, MYC, RPS6KB1, STAT3, TERT, TFAP2A, TP53
